Paper: PMC7214469
Source: Rummagene, which extracts columns of genes from supplementary tables. Genes are given as human symbols even where the study used another organism, and not in the table's order.

Column: 41467_2020_16245_MOESM6_ESM.xlsx-Figure_7b-Unnamed_2
Genes (16): CTNNB1 EPHB4 WLS POU5F1 SMARCA4 BMP2 RARG ILK WNT3A GATA2 WNT1 FOXC2 SOX11 LGR4 SOX4 HOXB3

Column: 41467_2020_16245_MOESM6_ESM.xlsx-Figure_7c-Unnamed_2
Genes (10): FGF2 HGF KITLG MAPK14 CEBPB RAF1 JUN EGF ERBB2 VEGFA

Column: 41467_2020_16245_MOESM6_ESM.xlsx-Figure_7d-Unnamed_2
Genes (12): TNF S100A9 IL4 IL18 HIF1A IL1B TGFB1 IL17A CSF2 IL6 IFNG IKBKB
